Paper: PMC9568529
Source: Rummagene, which extracts columns of genes from supplementary tables. Genes are given as human symbols even where the study used another organism, and not in the table's order.

Column: 41467_2022_33735_MOESM6_ESM.xlsx-Supplementary_Fig_8f-Unnamed_1
Genes (881): TXNIP, SCAP, PARP10, CCR2, MAPK7, ASAH1, INS, ITGB5, ANGPTL8, CETP, NR4A2, GATA1, PKD1, SPARC, RHO, EN1, LIPE, CNTF, LAMA4, HGF, KLF5, BICC1, IL1A, S100A8, ZNF184, VSIR, CDHR1, PLA2G5, THRB, ESRRA, GPR55, TEAD2, MED7, IRS1, ACOT13, SP2, FMO3, AVP, MYOD1, CYP7A1, ERN2, LGR5, IGHMBP2, RABL6, TRPS1, MLYCD, ARHGAP24, BAX, TPM2, SMAD9, MPG, ESR2, NREP, CEBPA, RHOC, CREB3, CTF1, MBOAT7, ETV5, PTN, EOMES, PPARGC1B, RPS15, KDM5B, NR4A3, BAK1, ERG, CHCHD5, ABCA1, TXNDC5, COLQ, LMO4, PTGES, ARHGAP26, HOXC8, NR3C1, MUC1, RRP1B, PLAC1, NDRG1, TWIST1, MAPK1, TRAF7, THSD4, NRAS, NFU1, ALDH1A1, SPHK1, RNF40, IL10RA, PSMA1, HNF4G, MAGT1, KIF11, CD38, NRG1, KDM8, IL7, NELFB, TFRC, SMAD3, YY1, FOS, FOXO1, SP3, PLIN1, NOTCH2, FASN, TUBB1, COPS5, RORA, HCFC1, CPT1B, PDX1, AIF1, CYP1B1, STAT1, POU5F1, MAP2K5, HDAC3, VCAN, BRAF, SAR1B, APP, PRMT5, VASP, TP53, CLOCK, TAF4, EGR1, KIF3A, MAPK9, TRIM72, RXFP1, PRL, NOS2, UGDH, DMD, SERPINA1, STK11, HNF1A, ERCC4, CYP1A1, LCAT, CDK19, BANF1, FGF12, GLI2, ACOX1, CFD, IFNG, HOXA9, MRTFA, CHI3L1, ARHGAP5, MED1, SNAP23, GPS2, GJC2, CD46, HYDIN, SELENOS, WWTR1, CYP11B1, KDM3A, LPCAT3, CCNC, IDH1, SP1, NOTCH3, SMAD1, CNR1, WNT3A, LPL, KEAP1, RAD51C, BMP6, ADIPOR2, GABARAP, BGN, EHMT1, SMARCA5, LRRC8C, CCL2, NPPB, HOXA7, GNAQ, DDX17, NEDD9, ANO1, BTNL2, CELSR3, TNNC1, NR0B2, AGO2, PRKAA2, PLA2G1B, A2M, SYVN1, MAP3K8, CLEC1B, TRIB1, SCGB1A1, PKM, FOXM1, IGF2, ITGA11, LRP6, ARHGEF12, S100P, TCF7L2, JUNB, ACACB, FKBP8, CCDC62, SAA1, CHUK, COL11A1, SUMO3, CYP51A1, IGF2BP1, GSTO1, AIMP2, NR1D1, ATP2A2, DNAH5, PYY, SIRT6, PRKCI, PTEN, STAT3, SUMO2, SMAD2, NR3C2, EXOC5, HOXC9, ANGPTL4, PDLIM2, ILF3, SREBF2, ZFPM1, GABBR2, STS, MAP3K12, ASXL2, AHR, MYL11, BMP7, JPH2, BSG, FEV, PIK3R1, HEPH, RASSF1, ELOVL5, SDHA, SLC13A1, KCNJ12, FGF10, DSCAM, HMGA1, AKIRIN2, PDGFB, SFRP1, NR4A1, TNFSF10, FRMPD1, LILRB3, H1-6, JAG1, MMP9, NFKBIA, CCDC3, PLAGL1, ACSL3, ALDH1A2, ACSS2, RNF31, FBN1, RPLP0, PDCD10, FRS2, MTOR, F2RL1, CCN2, GATA3, PJA1, MEDAG, PRKAR1A, DGAT2, LEF1, ITIH5, CHST11, RETNLB, HDAC2, FOXP1, BHLHA15, PMS2, RXRB, CBX4, IL2RG, GPR37L1, TGFBR2, COL5A1, RPN2, PTP4A1, ACTN4, LEPR, ERBB4, MYL2, POU2F2, GYS2, INSIG2, EP300, HES3, FGFR4, POU2F1, TINCR, MSTN, TOB2, ETS1, WDFY2, HOXD10, NDUFAF3, BRMS1, NOX4, S100A1, JUND, MAP4K4, MGLL, ACACA, LAS1L, COL18A1, RHOA, ASXL1, NPM1, CCM2, GATA4, GPR174, PTPN3, KLF15, ID1, SENP1, CMA1, UTS2R, CEBPB, STK24, BMP10, FKBP4, IL2, MSX2, NEUROG1, MYC, ISX, RPL13A, KLB, MITF, ADAM10, GFUS, COP1, LCN2, IL5, ZBTB16, LPXN, PCSK9, EIF2B5, FDFT1, FOXF2, ANGPTL3, TNF, ONECUT1, NR5A2, SIRT2, ARNT2, EIF3E, SOCS2, GJB1, ADAM12, VLDLR, SLC2A4RG, AQP1, SKIL, MLX, SOX11, ANK2, XDH, PIAS1, GNA12, CLUH, ELOVL3, TCF3, PCYT2, PTPRU, GPER1, APOA4, TBX2, TNFAIP8, NR1I3, IGF1R, GCG, SRA1, DIABLO, VPS45, PEX5L, TG, MED13, LDLR, USP2, TNFSF13, SV2B, FHL2, MED16, GAST, HRH3, NFE2L2, GJB6, E2F1, ALPL, VPS33B, ACE2, SUCNR1, CD300LF, KAT2A, PRMT1, CCN5, ABLIM3, MYF6, GHRL, IKBKE, RHPN2, PPARD, NQO2, ERBB3, SFPQ, PSAP, MBTPS1, ARID5B, RPRD1A, CD151, PTH, HNRNPK, PPARGC1A, F2, IRF1, INHBB, DDIT3, SULT1E1, IGF1, TEAD4, CTSG, KLF11, ERN1, BCL6, GABARAPL2, MTTP, CALML3, CREBZF, SAV1, SMARCA2, URGCP, WNT4, TP73, PDE8A, LGALS3, RC3H1, MAP3K1, VGLL3, STK25, SPDEF, TXNRD1, EZH2, DBI, DHODH, OGA, NR1H3, DEPDC1, ZNF750, PRKG1, HIF1A, FOXO4, WAC, ARF1, MAP3K14, RAF1, MACROH2A1, CREB1, CDK20, KMT2D, ADCYAP1, ABLIM1, LPIN1, GABARAPL1, FABP2, LAMTOR1, AR, PAK4, RPTOR, MGP, PLIN5, IL15, MAP2K1, IL11, TWIST2, LAMA5, FGF2, SEMA7A, EHHADH, ITGA5, SRD5A1, VDR, RNGTT, RETN, SCD, SREBF1, LRP1, GPAT3, KRAS, KLF8, BRD8, EPRS1, MAOA, RIPK2, AKT1, TFEB, ITCH, NCK1, MCF2L, FOXA2, BMAL1, LFNG, INSR, THRAP3, PCK1, MDK, CTNNB1, TUBB3, NHERF2, DAAM1, ATP6AP2, H3C6, RGS2, ZNF407, NSD3, ATP7B, TLR4, PNPLA2, BHLHE40, NFIX, THRSP, INHA, TGFBR1, REEP5, FST, TFAP2C, CYP4A11, ADIPOQ, PPARG, PPP2R5B, HNRNPF, PFKFB2, DGAT1, FGF19, SNTA1, PPARA, STAT5A, ACLY, EGFR, GREB1, HNF1B, IL13, RNF187, STAT4, CREBBP, FXN, PROM1, NCOA1, PIN1, DNAJC14, LIN28A, CSF1, CYP3A4, HNRNPA2B1, VIPAS39, SLC19A1, IL4, VHL, FOLR1, CFTR, TCL1A, NFATC4, WNT5B, SRP54, MYRF, IKBKG, CCN4, AHCTF1, EXT1, NFAT5, RIPK1, YWHAB, THRA, AGPAT2, ENPP1, SNW1, MIEF2, CD44, SCP2, ELL2, XBP1, JAK1, IHH, NBEAL2, PRDM1, GBP2, POSTN, FGF7, FKBP5, OBP2B, BRD4, ZNF423, NFKB2, MAP3K5, EGF, GTPBP4, SDC1, CAMKK2, TSC2, ZC3H12A, CREB3L3, BRCA1, FNDC5, IL1B, CDH2, NTF4, PPP2R2A, GFER, APBB1, STRA6, NR1I2, LILRB2, AGT, MRTFB, INSIG1, IL17A, HINT1, TGFA, FABP1, PEBP1, RBP1, ADCY2, TERT, GHR, PARP2, EIF4E, NFYB, SENP2, TICAM1, AQP4, OSBPL8, ST13, CD36, SMAD7, LRP2, MED21, MFSD2A, PML, PTK2, LHX1, FBXW7, NRG4, RPGRIP1L, JUN, GSR, SFTPA1, TAS1R3, F2R, NCOA2, FGF21, UBA1, CASR, RELA, SMARCB1, SLC2A4, ATG7, GNA15, PLAU, ABCB4, LMO1, KLF4, RXRA, DYSF, TGIF1, WT1, ARRB1, DGCR8, HSD11B1, RETSAT, ABHD5, ERBB2, LAMA2, INPPL1, ABCB6, CACNA1C, RAC1, JAKMIP1, ABCG1, CXXC4, POR, SLC25A10, COL14A1, DSCAML1, MYOCD, LGALS1, LMNB1, APOE, STAT5B, AGAP2, NRIP1, UCP1, IFNB1, PPM1B, YAP1, EPAS1, IKBKB, SLC27A2, LEP, DIO3, TRIB3, TMPO, PTGR2, NCOR1, SP110, L1CAM, BDNF, TARDBP, STX12, IGL, ZBED6, ZBTB20, SOST, TREM2, EHD2, CLDN2, CDC42BPB, ABLIM2, PSMC3IP, IL22, RFXANK, CLPP, HDAC1, FLNA, BACH1, AGTR1, AIM2, MNT, IRS2, KLF2, UCHL3, USF2, NOTCH1, PAX5, FAS, NUP155, EIF2AK2, CYP19A1, LDB1, EFEMP2, SLC4A5, SHBG, RHBDF1, PGR, CSNK2B, MEX3A, DKK1, HTT, OSM, BRD2, TEAD1, NR1H2, VCAM1, ZNF106, HSD17B4, CYP1A2, HOXA10, CDH1, ERCC3, RUNX2, DDX6, PIK3CA, SIM1, ENPP2, MKNK1, MAF, MMP2, AEBP1, PROCR, PTOV1, CCDC80, USF1, HDAC5, BTC, RUNX3, EGR2, ARNT, KLF1, SNED1, NCOA3, ALG2, TGIF2, ICMT, TEAD3, LIPC, NUPR1, ITGB4, TCF20, PC, LMO2, SH3TC2, CBFB, NEUROG3, CYP27A1, CCAR1, FOXP3, HRAS, NR1H4, THBS1, KDM6A, CPXM1, IFT88, USP7, AKR1B1, FABP4, CTNNBIP1, SRC, CSF3, GH1, TAF10, SMARCA4, FGFR3, CASP1, DPF2, ADAMTS12, STK17A, ATM, KDM4B, MLXIPL, PCOLCE2, CFH, STAT6, DKK2, ITGB6, TNS1, HNF4A, MFGE8, SOX4, SATB1, FKBP10, TGFB1, S100A9, ITGB3, EIF3A, ADRA2B, CR1L, UBE2I, BCO1, CTBP2, LGR4, CALCOCO1, TCF7L1, RBCK1, MAPT, HOXA4, CFI, TGFB2, GCK, IL6, PSME3, MED28, ESR1, ITGB1, GLI1

Column: 41467_2022_33735_MOESM4_ESM.xlsx-Supplementary_data_2C-Unnamed_5
Caption: the GFP-FLD-1 immunoprecipitate in worms were components of the mitochondrial respiratory chain (Supplementary Data **2a**)  Supplementary data 2
Genes (38): LSS, TOMM22, ATP5PO, NDUFB8, KPNB1, NDUFB4, VDAC2, TOMM40, NDUFS3, ADCY6, NDUFV2, NDUFA12, VDAC3, MTOR, AIFM1, ATP5MG, COX4I1, CYP51A1, ATP5PB, LBR, ATP5PD, NDUFS1, NDUFA9, NDUFS7, ATP5F1B, UQCRC2, PRKDC, IPO5, NDUFA13, SQLE, VDAC1, DHCR24, ATP5F1A, ATP5F1D, NDUFS2, XPO1, CSE1L, DHCR7
